Gene lists read by software from the paper's tables and supplementary files (Rummagene). Names were converted to human gene symbols, whatever the organism studied; row order is not kept.

Genes (188): ACE2 ACOT4 ACTL8 ADGRG6 AHCY AMMECR1L AMOTL2 ANKDD1B ANKRD40CL AP1M2 ARFGEF1 ARHGEF18 ASAH1 ASPHD1 ASTN2 ATP13A2 ATP8B1 BAIAP2 BIN3 C15orf62 C1orf116 C2orf78 C8orf76 CAB39 CACUL1 CALHM1 CCN3 CGREF1 CHST4 CLCA4 CLN8 CNGA4 CRK CSKMT CYP2J2 DBNDD1 DCAF13 DENND1C DENND2C DESI1 DUSP14 DUSP16 DYNLT1 EIF2AK3 EIF3E EIF3H EMX1 EN1 ENTPD4 ENTPD5 EPHX2 ETV4 FABP6 FANCD2OS FBXO8 FETUB FKBP4 FNTA FOXD1 FOXD4L5 FRMPD2 GABRA5 GSTA4 HECTD1 HMOX1 HOXA1 HOXA7 HOXC10 HOXD8 HPGD HYAL1 ICAM5 IGLL5 IL18 INTS10 IRX5 KCNS2 KCTD19 KCTD21 KCTD9 KIF13B KLK12 LRATD2 LRIF1 LSM1 LYPLA1 MALL MATK METTL21A MGA MPDU1 MTDH MUC16 MYO3B NCOA2 NCOA4 NPL NSMAF NSMCE2 NWD2 ODAD1 OR2AK2 OSBP2 OSR2 OTUD6A OXCT1 PADI1 PADI3 PAFAH2 PCSK6 PDLIM2 PEBP1 PGCKA1 PLEKHG6 PLPPR2 PRKCH PRMT5 PRR36 PSD3 PTK2B RAB2A RAB3GAP1 RAD21 RAI14 RAMAC RASSF10 RBMXL3 RGS13 RGS8 RLIG1 RNF141 RNF170 RPL7 SAMD12 SARAF SGK3 SH3BP5L SKAP2 SLC13A4 SLC18A3 SLC20A2 SLC26A3 SLC46A2 SLC52A1 SLC5A12 SLC5A7 SLC6A4 SLC9A4 SPAG1 SPAM1 SPHK1 SPNS3 SPTLC2 SRPX2 ST6GALNAC6 STAR STC2 TAF2 TATDN1 TBX18 TGM3 TMIE TNFRSF17 TNFSF9 TOM1 TOMT TOR2A TPRG1 TRIM2 TRIM49 TRIM49C TRPS1 TXNDC8 UBL3 UPK3BL2 USP53 UTP23 VPS37A WWC1 ZDHHC20 ZDHHC23 ZIC2 ZIC5 ZMAT5 ZNF24 ZNF341 ZNF431 ZNF7
Column: PATH-259-93-s004.xlsx-Sheet1-Table_S3_List_of_the_300_RNAs_that_discriminate_Chr8_gain
Caption: in any biological process or molecular function (see supplementary material, Figure S1 and Table **S3**)  Table S3. List of 300 RNAs that discriminate Chr8 gain  Click here for additional data file

Genes (186): ACE2 ACOT4 ACTL8 ADGRG6 AHCY AMMECR1L AMOTL2 ANKDD1B ANKRD40CL AP1M2 ARFGEF1 ARHGEF18 ASAH1 ASPHD1 ASTN2 ATP13A2 ATP8B1 BAIAP2 BIN3 C15orf62 C1orf116 C2orf78 C8orf76 CAB39 CACUL1 CALHM1 CGREF1 CHST4 CLCA4 CLN8 CNGA4 CRK CSKMT CYP2J2 DBNDD1 DCAF13 DENND1C DENND2C DESI1 DUSP14 DUSP16 DYNLT1 EIF2AK3 EIF3E EIF3H EMX1 EN1 ENTPD4 ENTPD5 EPHX2 ETV4 FABP6 FANCD2OS FBXO8 FETUB FKBP4 FNTA FOXD1 FOXD4L5 FRMPD2 GABRA5 GSTA4 HECTD1 HMOX1 HOXA1 HOXA7 HOXC10 HOXD8 HPGD HYAL1 ICAM5 IGLL5 IL18 INTS10 IRX5 KCNS2 KCTD19 KCTD21 KCTD9 KIF13B KLK12 LRATD2 LRIF1 LSM1 LYPLA1 MALL MATK METTL21A MGA MPDU1 MTDH MUC16 MYO3B NCOA2 NCOA4 NPL NSMAF NSMCE2 NWD2 ODAD1 OR2AK2 OSBP2 OSR2 OTUD6A OXCT1 PADI1 PADI3 PAFAH2 PCSK6 PDLIM2 PEBP1 PGCKA1 PLEKHG6 PLPPR2 PRKCH PRMT5 PRR36 PSD3 PTK2B RAB2A RAB3GAP1 RAD21 RAI14 RAMAC RASSF10 RBMXL3 RGS13 RGS8 RLIG1 RNF141 RNF170 RPL7 SAMD12 SARAF SGK3 SH3BP5L SKAP2 SLC13A4 SLC18A3 SLC20A2 SLC26A3 SLC46A2 SLC52A1 SLC5A12 SLC5A7 SLC6A4 SLC9A4 SPAG1 SPAM1 SPHK1 SPNS3 SPTLC2 SRPX2 ST6GALNAC6 STAR STC2 TAF2 TATDN1 TBX18 TGM3 TMIE TNFRSF17 TNFSF9 TOM1 TOR2A TPRG1 TRIM2 TRIM49 TRIM49C TRPS1 TXNDC8 UBL3 UPK3BL2 USP53 UTP23 VPS37A WWC1 ZDHHC20 ZDHHC23 ZIC2 ZIC5 ZMAT5 ZNF24 ZNF341 ZNF431 ZNF7
Column: PATH-259-93-s004.xlsx-Sheet1-Unnamed_1
Caption: in any biological process or molecular function (see supplementary material, Figure S1 and Table **S3**)  Table S3. List of 300 RNAs that discriminate Chr8 gain  Click here for additional data file

Genes (1824): A4GALT AAAS AASS ABCA1 ABCA12 ABCA13 ABCA4 ABCA7 ABCB5 ABCC2 ABCC9 ABCD4 ABCE1 ABHD16A ABI2 ABI3BP ABL1 ABTB2 ABTB3 ACAA2 ACACB ACADS ACADVL ACAN ACLY ACO1 ACOT7 ACSM2B ACTR1B ACTR3 ACTR3C ACTRT2 ACVR1B ACVR2B ADAM15 ADAM2 ADAM29 ADAMTS17 ADAMTS18 ADAMTS9 ADAR ADCY4 ADCY5 ADD2 ADGB ADGRA1 ADGRB2 ADGRE2 ADGRE5 ADGRF5 ADGRG4 ADGRG7 ADGRV1 ADPGK ADPRH ADRA1D AFG1L AGBL1 AGMAT AGO4 AGPAT3 AHCTF1 AHNAK AHNAK2 AIFM1 AJUBA AKAP8 ALDH16A1 ALDH1L1 ALDH2 ALDH8A1 ALDH9A1 ALOX5 ALPL ALS2CL AMD1 AMELX AMOT ANGEL2 ANGPTL1 ANHX ANK2 ANK3 ANKH ANKRD18A ANKRD52 ANKRD6 ANKS1B ANLN ANO1 ANPEP AOC3 AP1B1 AP2A1 APOB APOL3 APOL6 AQP10 AQP4 AQP6 AQP9 ARFGEF3 ARHGAP19 ARHGAP32 ARHGAP33 ARHGEF1 ARHGEF10L ARHGEF11 ARHGEF15 ARHGEF25 ARHGEF40 ARHGEF6 ARMC9 ARMCX4 ARMH1 ARMH4 ARR3 ARRDC1 ARSB ASAP3 ASB15 ASCC3 ASNSD1 ASPH ASPM ASXL3 ATAD3B ATAD3C ATG7 ATG9B ATM ATP13A3 ATP1A4 ATP2A1 ATP4A ATP4B ATP6V1F ATP7B ATP9A ATRN ATRX ATXN2 AUTS2 AVIL AVPR2 B3GALT2 B3GAT1 B4GALNT4 BACH1 BAHCC1 BBS1 BCAR3 BCKDHB BCKDK BCL2A1 BCL7C BCORL1 BECN2 BEGAIN BICC1 BICD1 BICDL1 BMP1 BMP2K BMP6 BMPR2 BOLA1 BPI BPIFB6 BRD2 BRINP3 BRPF3 BRWD3 BSDC1 BTBD19 BUB1 BUB1B BYSL BZW2 C12orf42 C14orf132 C17orf78 C19orf25 C1QA C1QTNF3 C1S C1orf167 C20orf202 C2CD5 C2orf69 C3 C3orf52 C4orf51 C6orf118 C6orf132 CA10 CACHD1 CACNA1B CACNA1F CACNA1H CACNA1S CACNA2D4 CACNB3 CACTIN CACYBP CAD CADM4 CALHM5 CALU CAMTA1 CAMTA2 CAPN2 CAPRIN1 CARD10 CARHSP1 CARM1 CARMIL2 CARNMT1 CARS2 CASKIN1 CASP2 CASP8AP2 CASR CASTOR1 CASZ1 CATIP CATSPERD CATSPERT CAVIN3 CCDC110 CCDC138 CCDC171 CCDC18 CCDC183 CCDC38 CCDC39 CCDC40 CCDC60 CCDC69 CCDC78 CCER1 CCN4 CCNT2 CCNY CCSAP CCT3 CD163L1 CD164L2 CD44 CD74 CD81 CDC14B CDC14C CDC16 CDC42BPG CDC50B CDH19 CDH23 CDH4 CDH6 CDH8 CDK12 CDK19 CDKN2A CEACAM4 CEACAM7 CELA2B CELF2 CELSR2 CELSR3 CENPB CENPE CENPO CEP104 CEP131 CEP170B CEP192 CEP295NL CEP78 CEP85 CEP89 CEP97 CFAP206 CFAP46 CFAP58 CHAF1A CHAMP1 CHD9 CHGA CHGB CHLSN CHPF2 CHRNB1 CHTF18 CINP CIT CIZ1 CKB CLASP2 CLCN1 CLCN3 CLCN6 CLCN7 CLDN18 CLDN19 CLEC17A CLIC5 CLPB CLSTN1 CLSTN3 CMBL CMYA5 CNBD1 CNGA1 CNGA4 CNNM2 CNOT10 CNOT12 CNOT6 CNTFR CNTN2 CNTNAP1 CNTNAP4 CNTRL COG7 COL12A1 COL13A1 COL14A1 COL18A1 COL1A2 COL22A1 COL24A1 COL2A1 COL4A6 COL5A3 COL6A2 COL6A3 COL6A6 COL7A1 COL8A2 COMP COPA COPG2 COPZ1 COQ4 COQ8A CORIN CORO1A CORO1C CPAMD8 CPNE1 CPSF1 CPSF3 CPXM1 CPZ CRACD CRACR2A CRAMP1 CREB3L3 CREBBP CRYBB3 CRYBG1 CSDC2 CSMD1 CSMD3 CSNK2A2 CSNK2B CSPG4 CTNNA2 CTNNA3 CTNNB1 CTNNBL1 CTNND2 CTNS CTPS1 CTSZ CUBN CXCR3 CYB5R1 CYP11A1 CYP11B1 CYP21A2 CYP2A7 CYP2B6 CYP2D7 CYP4A11 CYTH2 CYTL1 DAB2 DAXX DBF4 DBN1 DBNL DCAF1 DCAF10 DCAF13 DCHS1 DCLK3 DCP1A DCST2 DCTN1 DCTN2 DCTN4 DCUN1D4 DCX DDHD2 DDI1 DDN DDR2 DDX10 DDX27 DDX28 DDX3Y DDX54 DECR1 DEFB129 DENND1A DENND2D DENND4B DENND4C DENND5A DENND5B DGAT2 DHH DHRS7B DHX15 DHX37 DHX57 DIS3L DKC1 DLEC1 DLGAP4 DLK1 DMAC2L DMAP1 DMD DMPK DMRTC2 DMTN DMXL2 DNAAF3 DNAH11 DNAH17 DNAH5 DNAH8 DNAH9 DNAI1 DNAI7 DNAJB13 DNAJC1 DNAJC10 DNAJC13 DNAJC15 DNAJC22 DNASE1L2 DNM1 DNMT3A DNPEP DOCK2 DOCK4 DOCK5 DOCK8 DOCK9 DOT1L DPF2 DPP4 DPP6 DRAP1 DRGX DSCAM DSCAML1 DST DTNB DUOX2 DUOXA1 DUS2 DYNC1I1 DYSF E4F1 EBLN1 ECE2 ECHDC2 ECI2 ECPAS ECSCR EDNRA EDNRB EEPD1 EFCAB8 EFR3A EFS EGFLAM EHBP1 EHD4 EIF2B1 EIF3F EIF3L EIF5B ELAVL4 ELMO3 ELMOD3 ELN EMC9 EML2 EMX2 ENAH ENTPD1 ENTREP2 EOLA1 EPB41L1 EPB41L3 EPHA10 EPHA3 EPHA4 EPHB1 EPN3 EPPK1 ERCC6L2 ERG ESAM ESRP2 ESS2 ETV3L EVPL EXOC3L4 EYA4 EYS EZH1 F13A1 F2R FAAH FAM120B FAM120C FAM135B FAM184A FAM186A FAM193A FAM194C FAM221B FAM3A FANK1 FAT1 FAT2 FAXDC2 FBLN1 FBLN5 FBXL6 FBXO10 FBXO32 FBXO34 FBXO38 FBXO40 FBXO44 FBXO5 FBXW7 FCAR FCER1A FER1L6 FERRY3 FFAR3 FGD5 FGD6 FGFR1OP2 FGFR4 FGFRL1 FGR FHAD1 FIRRM FKBP8 FLG FLNA FLNC FLT1 FLT3 FLT4 FMNL1 FNDC11 FNIP1 FNIP2 FOLR1 FOS FOXI2 FOXJ2 FOXK1 FOXN3 FRAS1 FREM3 FRMD4B FRMD8 FRMPD1 FRMPD3 FSIP2 FSTL4 FSTL5 FTSJ3 FUS FUZ FXYD1 FYB2 FZD10 FZR1 G3BP1 GAB2 GABRA1 GALE GALK1 GALNT10 GALNT16 GALNT5 GALNTL6 GALR1 GAREM1 GAREM2 GARIN4 GART GAS2L2 GATD1 GDI1 GEMIN2 GFPT1 GFRA4 GIMAP1 GIMAP6 GK3 GLI2 GLP1R GMCL1 GMPR2 GNA11 GNA12 GNG3 GNL3 GNPTAB GOLGA3 GOLGA5 GOLGA8H GOLGA8R GOLGA8S GOSR2 GPAT2 GPATCH1 GPATCH11 GPATCH4 GPATCH8 GPBAR1 GPC2 GPHRB GPM6A GPR139 GPR156 GPR158 GPR25 GPRC5B GPS1 GPS2 GPT GPX6 GRAMD1C GRAMD2A GREB1 GRIP1 GRK1 GRK2 GRK3 GRM1 GRM5 GRM7 GRXCR1 GSAP GTF2A1L GTPBP3 GTSE1 GUCD1 GUF1 GYS2 GZF1 GZMB H1-1 H1-4 H1-8 H2BC12 H3C7 HAL HAND2 HAPLN4 HAUS1 HAVCR1 HDAC1 HDAC6 HDAC8 HDAC9 HDDC2 HDHD2 HDX HEATR1 HECTD4 HEPACAM2 HERC4 HERPUD2 HES7 HEYL HFE HGF HHIPL1 HIP1R HIVEP2 HK1 HK2 HLA-A HLA-DQB2 HMCN1 HMCN2 HNF4G HOXC6 HPD HS3ST4 HSD17B6 HSPA12B HSPA1B HSPA8 HSPD1 HSPG2 HTR1A HTR1D HTR2B HTR4 IAH1 IBA57 ICAM3 IDH2 IFFO2 IFNL3 IFT122 IFT56 IGDCC3 IGF1R IGF2R IGFN1 IGSF5 IGSF8 IGSF9B IKZF3 IL10 IL10RB IL12RB1 IL13RA2 IL17RC IL18R1 IL1RAPL1 IL1RAPL2 IL6R ILDR1 INCENP INPPL1 INSRR INSYN2A INTS11 INTS8 IPO5 IPO8 IQGAP1 IQSEC2 IRX2 ITGA11 ITGB2 ITGB5 ITGBL1 ITIH2 ITM2A ITPRID2 ITSN1 JAG1 JAK2 JAKMIP1 JPH1 JPH2 JUNB KANK1 KAT5 KAT6B KAT8 KBTBD13 KBTBD4 KCNA1 KCNA2 KCNB1 KCNE4 KCNF1 KCNH8 KCNJ16 KCNJ2 KCNMA1 KCNN2 KCNQ1 KCNQ2 KCNS3 KCTD1 KCTD19 KDM2A KDM5B KDM5C KDM6B KDM8 KHK KHSRP KIAA1549L KIF12 KIF13B KIF16B KIF1C KIF26A KIF26B KIF3C KIF4A KIF4B KIF7 KIFC1 KIRREL2 KL KLC3 KLF7 KLHL14 KLK2 KMT2D KMT2E KNDC1 KRABD3 KRI1 KRT14 KRT15 KRT27 KRT28 KRT39 KRT4 KRT5 KRT6A KRT6C KRT77 LAD1 LAMA1 LAMA2 LAMA5 LAMB1 LAMB4 LAMC2 LAMTOR5 LARP1 LBP LCE1A LCMT1 LCP2 LDHD LEO1 LETMD1 LHX6 LHX9 LIAS LIMK2 LIN7B LLGL2 LOXHD1 LPAR6 LPIN3 LPO LPP LRCH4 LRIG3 LRIT2 LRIT3 LRP1 LRP1B LRP2 LRP5 LRRC27 LRRC37A3 LRRC70 LRRC75A LRRC8A LRRC8B LRRC8D LRRC9 LRRTM4 LRTM3 LSM14A LSP1 LTK LTN1 LYPD6B LYPLA2 LZTFL1 LZTS2 MACF1 MACROD1 MAD1L1 MADD MAEA MAEL MAGEB4 MAGEC3 MAGED1 MAGI1 MALRD1 MAMLD1 MAN1C1 MAN2A2 MAN2B1 MAP2K4 MAP3K15 MAP3K7CL MAP4 MAP4K2 MAP4K3 MAP4K4 MAP7 MAPK15 MAPKAPK2 MAPKBP1 MAPT MARCHF10 MARCHF11 MARCHF3 MARCHF4 MARK2 MARK4 MAS1L MASP1 MAST2 MAST3 MAU2 MBNL3 MCF2 MCHR1 MCL1 MCM9 MCOLN1 MDGA2 MECOM MECR MED12 MED7 MEF2A MEF2C MEIS2 MET METRNL MFAP5 MFSD2B MGAM MGAT5 MIA3 MIB1 MICAL3 MICALL1 MIDEAS MIER2 MIGA2 MIIP MINDY2 MKNK1 MKRN1 MKS1 MLYCD MME MMP17 MN1 MOB1A MORF4L1 MOV10 MOXD1 MPDZ MPIG6B MPP2 MPP7 MPST MRGPRF MRM1 MROH5 MRTFB MSH3 MSH4 MT2A MTCH1 MTCL1 MTCL2 MTERF2 MTIF2 MTMR2 MTSS1 MTURN MUC12 MUC19 MUC4 MUC6 MUL1 MUTYH MXD1 MXRA8 MYBBP1A MYBPC1 MYH13 MYH14 MYH15 MYH3 MYH4 MYH8 MYH9 MYLK4 MYO15A MYO15B MYO18A MYO18B MYO1A MYO1E MYO5A MYO7A MYO7B MYO9B MYOG MYORG MYRF NAA15 NACAD NAMPT NAP1L2 NARF NAV2 NAV3 NBEAL1 NBPF20 NCAPD2 NCAPG2 NCKAP1 NCOR2 NDRG4 NDUFA3 NDUFA9 NECAB1 NECAB3 NECTIN1 NEDD4 NEDD4L NEK5 NELL2 NES NEU4 NEURL3 NEXN NF1 NF2 NFATC2 NFE2 NFKBIA NFRKB NFS1 NGFR NHS NINL NKAIN4 NKG7 NKX1-1 NKX2-4 NKX6-1 NLGN3 NLGN4Y NLRC5 NMT2 NOL4L NOS1 NOTCH1 NOX5 NPAS2 NPHS1 NPNT NPR1 NPR2 NR1D1 NR1I2 NR2C2 NRK NRP1 NRROS NSFL1C NTNG2 NTSR2 NUCB1 NUDC NUMA1 NUP133 NUP210L NUP214 NUTM1 NXN NXPE4 NYAP2 OBSCN OBSL1 OPLAH OPRPN OR10A7 OR10X1 OR13F1 OR2A4 OR2H1 OR2M2 OR2V1 OR4P4 OR51B4 OR51M1 OR52B2 OR52N1 OR5A1 OR5AK2 OR5AS1 OR5H14 OR5I1 OR5K2 OR5M11 OR5T3 OR5V1 OR6A2 OR7G2 OR8G5 OS9 OSBPL11 OSBPL1A OSBPL3 OSBPL7 P3H2 P3H3 PABPC4L PACSIN2 PADI3 PAGE2B PAH PALD1 PALM3 PAN2 PAPPA PARD3 PARD6A PARP15 PARP8 PARVA PASK PAX1 PAXIP1 PAXX PBDC1 PBX1 PC PCCA PCDH10 PCDH15 PCDH7 PCDH8 PCDHA11 PCDHA2 PCDHAC1 PCDHB13 PCDHB2 PCDHB3 PCDHGA12 PCDHGA3 PCDHGB3 PCDHGB6 PCDHGC3 PCLO PCNX2 PCSK1 PDCD2L PDE2A PDE3A PDE4B PDE8A PDE8B PDGFA PDILT PDPN PDPR PDZD2 PEAR1 PEG3 PER1 PFKL PGAP6 PGBD5 PGC PGF PGP PHACTR3 PHF12 PHKA2 PHYKPL PID1 PIDD1 PIEZO1 PIGR PIK3C2A PIK3C2B PIK3C2G PIK3CA PIK3CD PIP4P2 PITPNM2 PKD1L3 PKDREJ PKHD1L1 PKM PLA2G4D PLCB1 PLCB2 PLCD3 PLCG2 PLCXD3 PLD3 PLEC PLEKHD1 PLEKHH1 PLEKHH3 PLEKHO2 PLG PLIN1 PLIN4 PLPPR1 PLTP PLXNA3 PLXNB1 PLXNB3 PMEPA1 PNPLA4 PNPLA6 POGK POLA1 POLD1 POLD3 POLE POLN POLQ POLR1A POLR2A POLR2G POM121L2 POMK POPDC3 POR POTEF POTEH POU3F4 POU4F1 POU5F2 PPCDC PPIA PPIL2 PPIL4 PPP1R12A PPP1R12B PPP1R3C PPP2R2A PRAMEF2 PRDM13 PRDM16 PRDM8 PRDM9 PREB PREX1 PRKAG3 PRKAR1B PRKCE PRKCSH PRKDC PRKG1 PRMT7 PROB1 PROK2 PROSER3 PRP4K PRPF19 PRPF8 PRR23A PRR27 PRRC2B PRRG1 PRRT2 PRSS1 PRSS23 PRSS33 PRSS56 PRUNE2 PSMB4 PSMB6 PSMD13 PSME2 PSME4 PSTPIP2 PTBP1 PTCH1 PTGFR PTGS2 PTPN11 PTPRB PTPRCAP PTPRD PTPRM PTPRQ PWP2 PXDN PXDNL R3HDM1 RAB11FIP4 RAB13 RAB39A RAB5A RAD17 RAD21 RAD54B RAD54L RAD54L2 RAG2 RALGDS RANBP10 RANBP2 RASA3 RASGRP1 RASIP1 RBFOX2 RBFOX3 RBM19 RBM4B RBM6 RBMX RBMXL2 RBMXL3 RBPJL RBPMS RDH11 REC8 RECQL4 RELL1 RELN REN REPS1 RERGL RESF1 RET REXO1 RFPL2 RFPL4AL1 RFWD3 RFX1 RFX4 RFX6 RGL2 RGPD4 RGS14 RGS20 RGS3 RHOA RICTOR RIF1 RIMS2 RIOK1 RLIG1 RMP64 RNASE13 RNF103 RNF113B RNF139 RNF151 RNF167 RNF220 RNF39 RNGTT ROCK2 ROMO1 RPL23 RPLP0 RPS6KA4 RPS6KL1 RRBP1 RRP12 RRP8 RSAD2 RSPH3 RUFY1 RUSF1 RXFP2 RYR1 RYR2 S1PR3 S1PR4 SACK1G SAFB SALL3 SAMD8 SAPCD2 SARDH SARS2 SASS6 SBNO1 SCAND3 SCARB2 SCN11A SCN2A SCN5A SDC1 SDCBP2 SDHD SDR9C7 SEMA4B SENP5 SEPHS2 SEPTIN9 SERINC3 SERPINA1 SETD1B SETD2 SF3B1 SFMBT2 SGMS2 SGSM1 SH2B1 SH2B2 SH2D3C SH3RF2 SHANK2 SHF SHISA9 SHISAL2A SHISAL2B SHKBP1 SHMT2 SHROOM3 SIGLEC6 SIK1 SIK3 SIN3B SIPA1L1 SIPA1L2 SIRPB1 SIRT7 SKA3 SKI SKIC8 SKIDA1 SKOR2 SLA2 SLAMF6 SLC11A1 SLC12A3 SLC12A4 SLC12A8 SLC16A1 SLC1A5 SLC20A1 SLC22A12 SLC22A23 SLC23A1 SLC24A3 SLC25A14 SLC25A21 SLC25A29 SLC26A9 SLC27A1 SLC29A3 SLC2A13 SLC2A2 SLC35A4 SLC35H1 SLC38A8 SLC39A4 SLC3A1 SLC45A3 SLC48A1 SLC52A3 SLC61A1 SLC68A1 SLC7A2 SLC7A4 SLC8A2 SLC8A3 SLFN11 SLITRK3 SLX4 SMAD3 SMC4 SMG1 SMG9 SMIM9 SMPD4 SMURF2 SNAI2 SNRNP70 SNX8 SOCS3 SORBS1 SORBS2 SORCS1 SOX5 SOX6 SOX7 SP110 SP140 SPAG6 SPAG8 SPANXN3 SPARCL1 SPATA31C1 SPATA31E1 SPATA31F1 SPATA32 SPECC1 SPEG SPEN SPG11 SPHK2 SPINK5 SPMIP6 SPOCD1 SPRYD3 SRCAP SRM SRRM2 SRRM4 SRRT SSBP4 ST3GAL4 ST6GAL2 ST6GALNAC2 ST6GALNAC5 STAG1 STARD13 STARD9 STAT3 STAT6 STAU2 STK3 STK4 STOML2 STRC STX12 SUDS3 SUGP2 SUGT1 SUN5 SUPT16H SUPT6H SV2B SVEP1 SVIL SVOP SYDE1 SYNE1 SYNE3 SYNJ1 SYNPO SYNPO2L SYPL2 SZT2 TAB3 TAF15 TAGAP TALDO1 TANC2 TAOK2 TARBP1 TAS1R2 TAS2R38 TAS2R50 TASOR TBC1D14 TBC1D2 TBC1D2B TBC1D31 TBCE TBL1X TCEAL3 TDRD15 TDRD6 TECTA TEK TEKT3 TEP1 TET3 TEX10 TEX14 TEX35 TEX44 TF TFRC TGM1 TGM7 THBS3 THRAP3 THSD7A TIMD4 TIMM17B TIMM21 TIPE3 TLE6 TLK1 TM4SF20 TM6SF1 TMC1 TMCO4 TMEM102 TMEM132C TMEM132D TMEM144 TMEM150B TMEM164 TMEM176B TMEM179 TMEM181 TMEM207 TMEM215 TMEM233 TMEM266 TMEM52B TMEM63B TMSB15B TMT1A TNC TNK2 TNN TNNT2 TNPO3 TNRC18 TNS1 TNXB TOR4A TP53 TPCN2 TPI1 TPM1 TPM2 TPRX1 TPX2 TRADD TRAF3IP3 TRAF7 TRDMT1 TREH TRIM17 TRIM31 TRIM55 TRIM56 TRIM64B TRIM71 TRIO TRIP11 TRIP12 TRMT61B TRO TRPC4AP TRPC5 TRPM8 TRPV3 TSC2 TSFM TSG101 TSNAXIP1 TSPAN10 TTC14 TTC21A TTC23L TTC28 TTC34 TTC39C TTC7A TTLL12 TTLL13 TTLL4 TTN TUBA1A TUBGCP2 TUT1 TXNDC11 TYMP UACA UBA3 UBA7 UBN2 UBR5 UBXN2B UGT2B4 UGT8 ULK1 UMODL1 UNC13A UNC45B UNK UPF3A UPK3B UPP1 UQCRHL UROC1 USH2A USO1 USP24 USP28 USP42 USP46 USP6 USP7 USP8 UTS2R VANGL2 VARS1 VARS2 VAV2 VAV3 VCAM1 VCAN VEGFC VEPH1 VGLL1 VN1R5 VPS11 VPS13B VPS13C VPS29 VPS33B VWA5B1 VWA7 VWF WASHC4 WBP11 WBP1L WDR1 WDR11 WDR18 WDR19 WDR20 WDR27 WDR4 WDR49 WDR7 WDR70 WNT2 XIRP1 XIRP2 XXYLT1 YTHDF2 YTHDF3 YWHAG ZBTB2 ZBTB3 ZBTB37 ZBTB40 ZBTB9 ZC2HC1A ZC3H14 ZC4H2 ZCCHC2 ZDHHC3 ZDHHC5 ZFAND3 ZFP28 ZFP36 ZFP69 ZFPM2 ZFX ZFYVE19 ZFYVE21 ZIC3 ZMIZ1 ZMYM4 ZMYND10 ZMYND8 ZNF185 ZNF208 ZNF214 ZNF232 ZNF236 ZNF251 ZNF263 ZNF268 ZNF284 ZNF316 ZNF319 ZNF331 ZNF335 ZNF367 ZNF398 ZNF404 ZNF416 ZNF423 ZNF440 ZNF468 ZNF483 ZNF485 ZNF496 ZNF516 ZNF518A ZNF521 ZNF536 ZNF559 ZNF571 ZNF598 ZNF615 ZNF616 ZNF623 ZNF646 ZNF648 ZNF672 ZNF674 ZNF678 ZNF687 ZNF697 ZNF70 ZNF700 ZNF710 ZNF738 ZNF746 ZNF765 ZNF831 ZNF835 ZNF853 ZNF891 ZNFX1 ZP1 ZSCAN18 ZSCAN2 ZSCAN29
Column: PATH-259-93-s003.xlsx-Sheet1-Unnamed_9
Caption: summarized in Table 2 and the full list shown in the supplementary material, Table **S1**  Table S1. List of somatic mutations in tumor and tumor‐distal tissues  Click here for additional data file

Paper: PMC10108103
